Source: Rummagene, which extracts columns of genes from supplementary tables. Genes are given as human symbols even where the study used another organism, and not in the table's order.

Genes (14): RPS20, RPS13, RPS28, RPS17, RPS18, RPS19, RPS24, RPS15, RPS23, RPS16, RPS27, RPS21, RPS25, RPS26
Column: cb4c00413_si_001.pdf-0-S6

Paper: PMC11574762
